Paper: PMC11530610 (part 3 of 5)
Gene lists read by software from the paper's tables and supplementary files (Rummagene). Names were converted to human gene symbols, whatever the organism studied; row order is not kept.

Column: mmc3.xlsx-WGCNA-CLSTN3
Genes (11): ARMH3 CAB39 CCDC141 CCDC158 FBXO3 ISCU PDIA4 PKIB SAP30 SIT1 ZBTB44

Column: mmc3.xlsx-WGCNA-NECAP1
Genes (11): API5 BORCS7 EPB41L2 ING2 LRRC23 PAX5 PRDM8 PSMD1 SNRNP35 ZNF385B ZNF777

Column: mmc3.xlsx-WGCNA-STYK1
Genes (11): ATP6V0E2 CHRNG CWC22 ETNK1 GSTO2 HELQ KLC2 PEX7 RWDD4 SYK ZMYM2

Column: mmc3.xlsx-WGCNA-SPX
Genes (11): FGD3 HEBP2 KRAS LRRC61 PDCD6 SLC29A2 SPARCL1 TACC2 TIGD1 UBE2E3 XPO4

Column: mmc3.xlsx-WGCNA-ERGIC2
Genes (11): ABCG2 ALG10 BUB3 CCS KCNJ13 MRPL36 PARP4 PPP1R1C SAMD5 SUSD3 ZNF775

Column: mmc3.xlsx-WGCNA-ETFBKMT
Genes (11): AKNA ALG10B ATPSCKMT CDK5 DHX32 NAP1L5 PDE1A PLEKHG1 PROSER1 RCE1 SNORC

Column: mmc3.xlsx-WGCNA-TMBIM6
Genes (11): ADAM12 ALG11 FAM171B GXYLT1 MYCT1 SH3BP4 SNCA SSH3 TMUB1 TNFSF8 TRIO

Column: mmc3.xlsx-WGCNA-ERBB3
Genes (11): ABCF2 AGPAT4 FARP1 HIBCH MKI67 MMRN1 PDZD2 PUS7L RBM44 RPS6KB2 TLR4

Column: mmc3.xlsx-WGCNA-RNF41
Genes (11): ELFN1 ESYT2 FAM78A HPGDS INPP5A MYO1B NDUFV1 SCLY STK24 SUB1 TWF1

Column: mmc3.xlsx-WGCNA-SPRYD4
Genes (11): ANKMY1 BRIX1 DDIT4L FSCN1 GFI1B IHH MCPH1 PTDSS2 SCAF11 TUBGCP3 UNC93B1

Column: mmc3.xlsx-WGCNA-PPM1H
Genes (11): AIMP2 ATP11A BDH2 DUSP28 GBGT1 GLB1L IGHMBP2 MTUS1 RPAP3 RPL37 TRIM5

Column: mmc3.xlsx-WGCNA-TSPAN8
Genes (11): CHD8 CTTN DKK2 EIF2AK1 FCN1 GPR35 MOCS2 PCM1 RAPGEF3 TUBA4A USP47

Column: mmc3.xlsx-WGCNA-TBC1D15
Genes (11): CARD9 COL25A1 CROCC2 LDHA MRPL52 NADSYN1 NDUFS4 PSD3 SENP1 TMEM198 TSPAN13

Column: mmc3.xlsx-WGCNA-SOCS2
Genes (11): ANK2 CCNT1 E2F8 FUT7 NDUFAF2 NGDN PASK RAB30 RAPGEF5 SGPP2 WRN

Column: mmc3.xlsx-WGCNA-ARL1
Genes (11): ARSJ CCDC34 DDHD2 DNER HECTD1 IL2RA LARP4 PICALM SMIM15 STEAP1B SUMF1

Column: mmc3.xlsx-WGCNA-MYBPC1
Genes (11): ARHGAP5 ATF1 CWC27 HOOK3 KIF18A NDST4 OSBPL3 PANX1 PRKCQ SLC16A14 SSUH2

Column: mmc3.xlsx-WGCNA-APPL2
Genes (11): ARMC9 ATP6V1H CPNE9 MAST4 MPPED2 MTMR2 NOD1 OPTN RALGAPA1 STAT6 SYNPO2

Column: mmc3.xlsx-WGCNA-TMEM263
Genes (11): AQP1 BIRC2 CREB3L1 MRC1 NPPC OGG1 PAG1 PDE5A PIK3R1 TRAPPC6B XPOT

Column: mmc3.xlsx-WGCNA-BTBD11
Genes (11): AASDHPPT AVL9 CELF1 ECEL1 FSBP KGD4 LEMD3 PIP4K2A PRDM5 TOGARAM1 TTLL3

Column: mmc3.xlsx-WGCNA-FICD
Genes (11): ALKBH8 APBB1IP APLNR CAND1 ELMO1 GHRL MRPS27 NDNF NEMF NGEF RNF19A

Column: mmc3.xlsx-WGCNA-TMED2
Genes (11): ASAP1 BTF3 CUL5 FAM111B FRS2 GCK MAP3K8 SOCS4 TAMM41 TRPC3 USP40

Column: mmc3.xlsx-WGCNA-TCTN2
Genes (11): ARID4A BBS10 C2CD2L COPS8 FGF2 GRINA NSA2 RAMP3 RASSF4 TMEM132A TSEN2

Column: mmc3.xlsx-WGCNA-STX2
Genes (11): ARHGAP22 EXOSC4 HINFP INCENP KIAA0586 LRRFIP1 MRPS25 OSBPL8 SPRY1 TBCA TNS3

Column: mmc3.xlsx-WGCNA-FGF9
Genes (11): CNIH2 COLQ COX7C DRC12 FAT4 FNTB GPAA1 GRB10 KIF1A RLIG1 WDFY4

Column: mmc3.xlsx-WGCNA-MIPEP
Genes (11): CCND1 CETN3 CNTN4 CYC1 HACL1 HSPA4L RPUSD4 TMEM273 TMTC3 VKORC1L1 YLPM1

Column: mmc3.xlsx-WGCNA-SPATA13
Genes (11): ATP2B1 BTD CLIP2 CLPB EIF2B2 FOXRED1 IL5RA PCDH10 RIOK2 SHARPIN SRGN

Column: mmc3.xlsx-WGCNA-NEK5
Genes (11): CCL26 EEA1 IFT43 MAF1 MAP6 NPFFR1 PABPC4L PP2D1 REEP5 SPSB2 TRNT1

Column: mmc3.xlsx-WGCNA-TBC1D4
Genes (11): AEBP2 DGAT2 HGH1 LRRN1 MDH2 MRPL42 PCDH18 PRF1 UBE2E2 ZC3H14 ZNF608

Column: mmc3.xlsx-WGCNA-ABCC4
Genes (11): C10orf105 C8orf82 DDIAS GRM7 HINT1 PYROXD1 SLC7A11 SRRM3 THRB TRIP11 VEZT

Column: mmc3.xlsx-WGCNA-TM9SF2
Genes (11): ANKRD42 ATG2B CDK17 COMMD5 GLB1 GOLT1B LHFPL4 MGARP SKP1 SPOCK2 YWHAG

Column: mmc3.xlsx-WGCNA-POGLUT2
Genes (11): BKGD CCNK GNG11 HHIP IFIT2 NEDD1 PPP2CA RASSF8 RIC1 SLC22A13 VHL

Column: mmc3.xlsx-WGCNA-TTC5
Genes (11): BLTP3B BRD10 DYNC1H1 EDNRA IFIT3 IPO8 IRAK2 SGCE SLC22A14 UBE2B YAP1

Column: mmc3.xlsx-WGCNA-SLC7A8
Genes (11): ARHGAP10 ATG7 CDC42BPB EXOG IFIT1 KBTBD3 KDM4C PKP2 PPP1R9A SCYL2 XTBD1

Column: mmc3.xlsx-WGCNA-DTD2
Genes (11): AQR CAMLG HTR7 MPDZ MPZL2 NPTX2 RNF175 SLC2A13 SYN2 TTC21A WASHC4

Column: mmc3.xlsx-WGCNA-EGLN3
Genes (11): GAL3ST4 HHEX MOBP PAIP2 PPARG SFRP2 SMARCD1 VSIG2 ZDHHC20 ZDHHC21 ZNF770

Column: mmc3.xlsx-WGCNA-FOXA1
Genes (11): CCDC15 CERS5 CPA4 DCHS2 MGA MKRN2OS NUP58 PROB1 PTPRE TTC39B ZNF621

Column: mmc3.xlsx-WGCNA-TRIM9
Genes (11): BNIP3 CPA1 CTNNB1 LETMD1 LRAT MKRN2 PKNOX2 RFC3 SNAPC3 UBE2D2 ZNF106

Column: mmc3.xlsx-WGCNA-TXNDC16
Genes (11): AAAS CCDC171 CHEK1 CYSTM1 DHRS12 PDGFC PODXL RAF1 UBR1 ULK4 VENTX

Column: mmc3.xlsx-WGCNA-ERO1A
Genes (11): ACRV1 ADAM8 CHCHD3 CNTLN GLRB METTL6 MZT1 NKTR PFDN1 TARBP2 TP53BP1

Column: mmc3.xlsx-WGCNA-DHRS7
Genes (11): AKR1B1 CCDC13 ETFDH FAABTP GPR180 HYLS1 NLRP6 OXNAD1 PCDHAC2 SPG11 TUSC1

Column: mmc3.xlsx-WGCNA-PLEKHH1
Genes (11): ANO10 BAG1 DMXL2 IFITM2 KCNH8 NPY1R NTM RAB21 RAP2A TAF7 WDR91

Column: mmc3.xlsx-WGCNA-PIGH
Genes (11): DGKI EFHB GLB1L3 KRR1 LSP1 PCDHGA3 RFX7 RPP25L SLC22A17 TRIM61 ZDHHC3

Column: mmc3.xlsx-WGCNA-ARG2
Genes (11): ANAPC7 CCDC77 DCTN3 G2E3 KLHL2 NBEAL2 NGLY1 PCDHGB4 PRR33 TCF12 TRIM24

Column: mmc3.xlsx-WGCNA-VTI1B
Genes (11): C11orf21 FOXM1 KLHL18 KMT5A PCDHGA9 RAB19 RNF111 STRN3 TLL1 VCP ZCWPW2

Column: mmc3.xlsx-WGCNA-RDH11
Genes (11): CRACR2A CREB3 EIF2B1 FBXW12 GADL1 HEATR5A MKRN1 PCDHGB6 SPOCK3 TSPAN32 VPS13C

Column: mmc3.xlsx-WGCNA-SYNJ2BP
Genes (11): CLTA CMTM8 CSNK1G1 PALLD PCDHGA10 PFKFB4 RAD51AP1 SNX6 TMEM176B TRIM21 ULK1

Column: mmc3.xlsx-WGCNA-ENTPD5
Genes (11): GRHPR HBB KLHL28 OAZ2 PCDHGB7 PUS1 SCRG1 TAPBPL TMEM176A TMEM89 TRIM71

Column: mmc3.xlsx-WGCNA-TMED10
Genes (11): DDX51 DENND4A HAND2 KCNH2 NCAPD2 PCDHGA12 SLC26A6 SOS2 TJP2 TRIM22 UBP1

Column: mmc3.xlsx-WGCNA-CIPC
Genes (11): ARIH2 EPM2AIP1 FBRSL1 GAPDH GPM6A LMO2 NIN NOS3 PCDHGC5 PIAS1 SMC5

Column: mmc3.xlsx-WGCNA-TTC8
Genes (11): ASB5 CCDC71 CDCA3 LNX2 MLH1 MYO9A PRR5L RNF14 SMARCD3 TMX1 VPS13A

Column: mmc3.xlsx-WGCNA-GOLGA5
Genes (11): GADD45G GMFB GNPDA1 LRRFIP2 PDS5B RHOA SPI1 TENM3 TPI1 WDR86 ZNF710

Column: mmc3.xlsx-WGCNA-BDKRB1
Genes (11): CRYGN CTDSPL GABARAPL1 KTN1 NDFIP1 PDPK1 SLC43A3 STOX2 TCTA VWA8 ZNF782

Column: mmc3.xlsx-WGCNA-ZBTB42
Genes (11): AKAP11 AMT ARHGAP26 ENPP6 EXOC5 GALNT11 GPR19 HCFC1R1 INVS MYD88 UBE2L6

Column: mmc3.xlsx-WGCNA-JAG2
Genes (11): ABCA1 ANGPT2 AP5M1 BHLHE41 CCDC122 CREBBP DAG1 PDLIM3 RPS14 WDR48 YPEL4

Column: mmc3.xlsx-WGCNA-CRIP2
Genes (11): DLC1 EIF1B LPXN MRPL22 MST1 NAA30 RB1 RHEBL1 SORBS2 UBN1 ZNF483

Column: mmc3.xlsx-WGCNA-GABRG3
Genes (11): DAAM1 ENTPD3 FNDC3A LZTS1 MPEG1 MST1R PAPPA PMM2 THG1L TUBA1B UBE2QL1

Column: mmc3.xlsx-WGCNA-ITPKA
Genes (11): ACKR2 BMP1 KPNA3 MS4A6A NSUN2 PCNX4 RBM6 TEKT5 TTC1 TUBA1C UCK1

Column: mmc3.xlsx-WGCNA-TMEM87A
Genes (11): ADCY2 C8orf58 HIF1A MED27 MS4A4A NUDCD2 RBM5 SNRK TMEM219 TROAP VPS36

Column: mmc3.xlsx-WGCNA-SNAP23
Genes (11): ABHD5 BCL7C BIN3 DACH1 DNAJC22 HEMK1 MS4A4E NPM1 PPP2R5E SEMA5A SPACA9

Column: mmc3.xlsx-WGCNA-SORD
Genes (11): ANKRD33B CDCP1 MAPKAPK3 MRPS2 MS4A7 PIBF1 PRSS36 RACGAP1 RPL26L1 TMED8 TNFRSF10D

Column: mmc3.xlsx-WGCNA-SLC30A4
Genes (11): ATP6V0E1 CNOT1 FBXL7 GRM2 GTF2A1 LIMA1 LOXL2 LZTFL1 MS4A14 NAXD TMEM250

Column: mmc3.xlsx-WGCNA-BLOC1S6
Genes (11): BOD1 CARS2 CDH10 CPSF2 CRIPTO DYNC1LI2 ESPL1 MS4A1 PCBP4 PMPCA STC1

Column: mmc3.xlsx-WGCNA-SECISBP2L
Genes (11): ACY1 AGPAT2 CIAO2B GDNF HOXC13 MAP4 MCF2L NOP16 PAPOLA PNMA2 SLC15A3

Column: mmc3.xlsx-WGCNA-MYO5C
Genes (11): CD6 CHAMP1 DPYSL2 EGFLAM HIGD2A HOXC9 PHPT1 RCOR1 TLR9 TMEM208 ZNF589

Column: mmc3.xlsx-WGCNA-RAB27A
Genes (11): CD5 EDF1 HNRNPA1 NME6 OSGEP OSMR RNF44 SCARA5 THAP11 UBE3A WDR82

Column: mmc3.xlsx-WGCNA-IGDCC3
Genes (11): ATXN1 C7 DNAH1 DNAJC17 FBXW5 NFATC3 PIP4P1 RAB3IL1 RNF122 SPINK8 TIMELESS

Column: mmc3.xlsx-WGCNA-RAB11A
Genes (11): C14orf93 DPP7 FGF10 FGFR1 PHF7 SHMT2 SLC25A20 TBC1D10C TPMT UTP4 VPS39

Column: mmc3.xlsx-WGCNA-PEX11A
Genes (11): ACOT13 ALDH3B1 HAUS2 ISL1 SCFD1 SFMBT1 SOX17 TMBIM4 TMEM210 USP4 VPS4A

Column: mmc3.xlsx-WGCNA-MESP1
Genes (11): CARMIL1 CCDC66 CTDSPL2 HEY1 ITGA1 MYEOV NFAT5 NTN4 NUBPL SEMA3F SSNA1

Column: mmc3.xlsx-WGCNA-FAM174B
Genes (11): ABT1 CACNA2D2 CMTR2 GABPB1 IL18BP ITGA2 SPATA12 STYX TMEM203 TMPO TPD52

Column: mmc3.xlsx-WGCNA-IGF1R
Genes (11): AP1G1 ASB14 CISH FBXO34 FOLR2 FST PARPBP RNF208 USP8 ZBTB10 ZSCAN16

Column: mmc3.xlsx-WGCNA-ASB7
Genes (11): ATXN1L CHURC1 DUSP7 ESRP1 P2RY6 PDE12 PDE4D RILPL2 TMOD3 TNXB TUBB4B

Column: mmc3.xlsx-WGCNA-ALDH1A3
Genes (11): ALAS1 DCAF4 HTD2 LATS2 MAPK6 MRPL41 PTDSS1 RGS7BP SNRPC UCP2 ZFHX3

Column: mmc3.xlsx-WGCNA-SYNGR3
Genes (11): ABCD4 ACTR8 ANKS1A ARPP19 ASB13 KCTD6 MAP1B PABPC1 SKA3 SLCO2B1 ZFP1

Column: mmc3.xlsx-WGCNA-ABAT
Genes (11): ADCK1 ARHGAP21 CTSC FAM3D FOXD1 ICE2 MAL2 RPL10A SHISA2 TRAPPC2L WNT5A

Column: mmc3.xlsx-WGCNA-TXNDC11
Genes (11): C3orf49 CRK ERC2 FUT4 GCNT4 MTSS1 PPP2R5C SRSF3 WASF3 ZNF37A ZWILCH

Column: mmc3.xlsx-WGCNA-SYT17
Genes (11): ANKRD9 ARHGEF3 ATXN7 BIRC3 CSGALNACT2 ERCC4 KL LHFPL2 PPIL1 SLC43A2 SQLE

Column: mmc3.xlsx-WGCNA-TMC5
Genes (11): ARSB BAG5 CASP4 CCDC167 HDIP1 HERC4 HESX1 SOHLH2 SUCLG2 TRIB1 ZFP3

Column: mmc3.xlsx-WGCNA-ACSM3
Genes (11): ABHD6 BHMT2 CASP5 CCDC169 ELP5 INF2 LRATD2 MRPS10 SAMD8 TAFA4 TRADD

Column: mmc3.xlsx-WGCNA-ACSM1
Genes (11): ARL6IP5 CASP1 CCN4 CLBA1 CMYA5 MEA1 NOL3 PTEN RPP14 SAT2 UFM1

Column: mmc3.xlsx-WGCNA-HS3ST4
Genes (10): CARD16 COG6 FHIT GPR27 MAD2L1BP MYH10 RASGRF2 ST3GAL1 TBC1D12 TEDC1

Column: mmc3.xlsx-WGCNA-GTF3C1
Genes (11): ALDH18A1 CADPS CKMT2 DPH6 EBLN2 GPIHBP1 MRPL14 POU2AF1 STX8 TSC22D1 ZDHHC1

Column: mmc3.xlsx-WGCNA-SEZ6L2
Genes (11): DHFR2 DMRT2 EDIL3 IL18 KBTBD8 RIPOR1 SLC25A30 TMEM14A ZFYVE19 ZNF518A ZSWIM7

Column: mmc3.xlsx-WGCNA-PRSS8
Genes (11): ADGRV1 COG3 COPS2 DST ENKD1 FOCAD FRAT1 IMPG2 NCOR1 NNMT UBA3

Column: mmc3.xlsx-WGCNA-GPT2
Genes (11): ESD FOXP1 IL10RA LLGL1 MLYCD NFKBIZ NR2F1 PTP4A1 SLF2 SPPL2A TEK

Column: mmc3.xlsx-WGCNA-CMTM4
Genes (11): ATOSA GPR150 KIAA0513 MRPL43 NECTIN3 SDHAF4 SMIM35 SPMIP6 SUCLA2 USP22 ZNF717

Column: mmc3.xlsx-WGCNA-ESRP2
Genes (11): EEF1A1 FBXO31 GBE1 JAML KAZALD1 LIX1 LYRM9 NPR2 NUDT15 PIGB SLC35A5

Column: mmc3.xlsx-WGCNA-CDH1
Genes (11): BLTP2 CD3E CFAP44 COX7A2 DPCD ITM2B MINDY2 PAM POU1F1 SPAAR ZMYND15

Column: mmc3.xlsx-WGCNA-MARVELD3
Genes (11): CD3D EFNA5 FAM222B HPS6 HTR1F LPAR6 LYRM2 PLD2 PSAT1 RAB8B SPICE1

Column: mmc3.xlsx-WGCNA-FA2H
Genes (11): CCDC191 CD3G FBXL15 FEM1B HNRNPK NDUFAF4 NUFIP2 PER1 PROS1 RCBTB2 TSLP

Column: mmc3.xlsx-WGCNA-ADAMTS18
Genes (10): ADPRH CAMK4 CDADC1 COQ3 CUEDC2 GLCE NF1 RMI1 TAOK1 UBASH3B

Column: mmc3.xlsx-WGCNA-VAT1L
Genes (11): ACTR1A BECN1 CAB39L CRTAM EPHA6 IQGAP1 NXNL2 PLA1A RTN4IP1 STARD4 SUZ12

Column: mmc3.xlsx-WGCNA-CDYL2
Genes (11): CDC27 CHSY1 CLDND1 EPB41L4A IFI35 MTRES1 NRGN RABL3 RCBTB1 SHC3 WDR11

Column: mmc3.xlsx-WGCNA-CENPN
Genes (11): BICD2 CPOX ETS1 HSPBAP1 MCC OSBPL7 RHBDF1 RPF2 SP2 SPRYD7 UROS

Column: mmc3.xlsx-WGCNA-SLC7A5
Genes (11): CCDC14 CDO1 COIL FAM120AOS FLI1 MGMT NPRL3 SNX11 ST3GAL6 TRIM13 TSPYL4

Column: mmc3.xlsx-WGCNA-C17orf107
Genes (11): CUEDC1 FAM120A KALRN KCNJ5 LNP1 PDIA2 RWDD1 SNCAIP SNF8 STK32C UTP14C

Column: mmc3.xlsx-WGCNA-SHISA6
Genes (11): ANKRD40 CFAP100 CKAP2 ECHS1 FBP1 HDDC2 NINJ2 PCNP PIGQ PRDM6 SRSF1

Column: mmc3.xlsx-WGCNA-TVP23B
Genes (11): ABTB1 AOPEP CCDC192 CD27 DIAPH3 MBTD1 NXPE3 RAB40C RIC8A RPS12 TRIM37

Column: mmc3.xlsx-WGCNA-TP53I13
Genes (11): CCDC54 DIS3 FBN2 HABP4 IFFO1 MSI2 PSMD13 RAB7A RHOT2 SMG8 TBPL1

Column: mmc3.xlsx-WGCNA-WNK4
Genes (11): ABRACL ALG1L2 CD47 DHX40 LPAR5 PKP3 RAD23B RHBDL1 SLC27A6 YPEL2 ZIC5

Column: mmc3.xlsx-WGCNA-HOXB5
Genes (11): CD4 COL6A6 EPB41L4B HHLA2 HIVEP2 MED13 PDLIM4 RPS6KB1 TALDO1 WDR24 ZIC2

Column: mmc3.xlsx-WGCNA-HOXB6
Genes (11): ACKR4 AIG1 ANTKMT CD151 CD163L1 INIP JADE2 MYH15 TFDP1 USP32 YES1

Column: mmc3.xlsx-WGCNA-HOXB7
Genes (11): CD163 COL27A1 FUCA2 GFRA3 HAGHL INTS2 NPHP3 PARP2 POLR2L SEH1L TMPRSS7

Column: mmc3.xlsx-WGCNA-HOXB8
Genes (11): ATP6V1G1 CHID1 CIAO3 ESCO1 GTPBP8 IL20RB KATNA1 PNP PSMC5 REEP2 SLC2A14

Column: mmc3.xlsx-WGCNA-HOXB9
Genes (11): ADAMTSL2 ANG CHTF18 CLDN18 CTSD DNAJC18 ERN1 MIB1 PCMT1 RMP64 SLC2A3

Column: mmc3.xlsx-WGCNA-PRAC1
Genes (11): ARMC8 C3AR1 HELZ LMF1 MRPL23 NDRG2 NOTCH1 PCDHB15 RMND1 SIDT1 TRAPPC8

Column: mmc3.xlsx-WGCNA-PRAC2
Genes (11): BAIAP3 BPTF CLEC4A EGFL7 GRAMD1C GTF2H5 NME9 PCDHGC3 RNF138 SUPT16H TSSC4

Column: mmc3.xlsx-WGCNA-HOXB13
Genes (11): BCL2L2 CLEC4E DYNLT1 ESYT3 FGF1 GAP43 LCN10 MEX3C NT5C RHOG TELO2

Column: mmc3.xlsx-WGCNA-EPN3
Genes (11): ARL16 B4GALT4 C11orf42 IFT140 KLRG1 LCN6 NR3C1 PRKD1 RBP2 TCP1 TMX3

Column: mmc3.xlsx-WGCNA-PPM1E
Genes (11): ANKRD12 DENND5A KLRB1 L2HGDH LCNL1 MRPL18 NPW PALM PPP2R2B SLC25A36 TMEM39A

Column: mmc3.xlsx-WGCNA-APPBP2
Genes (11): CASKIN1 CDKN3 CIRBP CLEC2D DPYSL3 MAP3K4 POGLUT1 PXYLP1 SPIRE1 SWAP70 TOR4A

Column: mmc3.xlsx-WGCNA-CYB561
Genes (10): CEP192 FAR1 GTPBP4 JAKMIP2 PGP RASA2 SFT2D1 SH2D3A STXBP5L WDHD1

Column: mmc3.xlsx-WGCNA-PRKAR1A
Genes (11): AKR1E2 CASR CD69 DLGAP5 E4F1 GRK7 KCNJ11 MPC1 ROCK1 SPINK13 ZNF627

Column: mmc3.xlsx-WGCNA-HID1
Genes (11): AKR1C1 CPAMD8 GYG1 IL17B INO80C KLRF1 LDHAL6A PLEKHD1 RNPS1 RPS6KA2 WDR5B

Column: mmc3.xlsx-WGCNA-GALK1
Genes (11): ADNP2 AKR1C2 CLEC2B DNAJC24 HMGXB3 MAP3K9 MUC13 PSMB1 RNF13 TBC1D24 UBA2

Column: mmc3.xlsx-WGCNA-SYNGR2
Genes (10): ACYP1 AMDHD2 ARSI CCNL1 CLEC12A IL15RA OAZ1 PDCD2 TCP11L1 ZNF260

Column: mmc3.xlsx-WGCNA-CANT1
Genes (11): CLEC9A GPR146 KREMEN2 MFSD1 PFKFB3 ROPN1B SYNPO TMEM63C TRAF6 ZNF420 ZNF555

Column: mmc3.xlsx-WGCNA-GAA
Genes (11): ALKBH3 C3orf80 CLEC7A DHTKD1 MRM2 MYOZ3 PRX TDP1 THOC6 TXNRD3 ZNF358

Column: mmc3.xlsx-WGCNA-COLEC12
Genes (11): BICDL2 CCDC3 EFCC1 IFT80 MEIS3 OLR1 PEX16 PSMC1 SMIM3 TNRC18 ZNF699

Column: mmc3.xlsx-WGCNA-METTL4
Genes (11): ANXA6 ASTE1 LARGE2 RAVER1 RNF216 TMEM52B TNFSF10 TUNAR VIM ZNF205 ZNF28

Column: mmc3.xlsx-WGCNA-RAB12
Genes (11): CARM1 CCDC69 FAM220A KLRD1 MDK NCEH1 NEK11 SKIDA1 VRK1 ZNF263 ZNF468

Column: mmc3.xlsx-WGCNA-CABLES1
Genes (11): FAXDC2 HNRNPF KLRC1 NAALADL2 NUDT16 RAC1 TRAF3 UBALD1 ZNF408 ZNF490 ZNF543

Column: mmc3.xlsx-WGCNA-ZNF24
Genes (11): ANKS3 CDCA4 CHERP CSTPP1 DEPP1 KCNMB3 PLBD1 RPA3 SGCD UBA5 ZNF304

Column: mmc3.xlsx-WGCNA-GALNT1
Genes (11): ACP2 APBA2 ARHGDIB CDV3 COXFA4 EBF4 NIPAL4 SYT15 TTC14 ZNF500 ZNF829

Column: mmc3.xlsx-WGCNA-SLC39A6
Genes (11): BZW2 CCDC39 ESF1 FSIP1 PARG PSMC3 PTPRO ROGDI RYK SOX30 ZFP30

Column: mmc3.xlsx-WGCNA-SMAD4
Genes (11): BCAT1 BUB1B CEP63 LSM11 MCF2L2 NAGPA NDUFS3 PHYHIPL TOMM7 XRN2 ZNF573

Column: mmc3.xlsx-WGCNA-RAB27B
Genes (11): ABCC5 BMAL2 C1QTNF2 HAPSTR1 ITCH KNSTRN MALSU1 RHOBTB1 SELENOH SERTAD1 SOX14

Column: mmc3.xlsx-WGCNA-NEDD4L
Genes (11): ADO CNTF CYCS FAIM FAR2 ITPRIPL2 KNL1 PARD6B SERTAD3 TENM2 VWA5B2

Column: mmc3.xlsx-WGCNA-SEC11C
Genes (11): ABCD2 ADNP AIFM2 B9D2 CBX3 FAM131A FOXL2 OIP5 PATL1 SH2B1 SLIT3

Column: mmc3.xlsx-WGCNA-HMSD
Genes (11): CCDC86 CLCN2 FOXL2NB HOXA6 INSYN2B NUSAP1 PAGR1 PALD1 PCED1B RAB22A ZNF576

Column: mmc3.xlsx-WGCNA-CNDP2
Genes (11): ADAMTS14 GGCT HSPA13 KCNIP1 MAPK3 NMNAT3 PRPF19 THPO VDR WDR76 ZNF428

Column: mmc3.xlsx-WGCNA-FUT3
Genes (11): CLSTN2 COXFA4L3 KCNMB1 LSM5 MAGEF1 NRIP1 SGPL1 TKFC WNT1 ZNF283 ZNF771

Column: mmc3.xlsx-WGCNA-CERS4
Genes (11): ATP1B3 BIN2 CCPG1 EHHADH FGF18 GABPA NT5C3A SF3B2 UNC5B ZNF45 ZNF764

Column: mmc3.xlsx-WGCNA-RAB3D
Genes (11): CDH23 CRYGS GALNT6 LTN1 PHKG2 PYGO1 SH3PXD2B TFDP2 YAE1 YIF1A ZNF221

Column: mmc3.xlsx-WGCNA-ZNF563
Genes (11): BACH1 BRMS1 CGNL1 DRD1 KRT1 LSG1 PLS1 RALA STX4 VSIR ZNF155

Column: mmc3.xlsx-WGCNA-ADGRL1
Genes (11): ARHGAP35 CCDC117 DIPK2A DPP3 HRH2 ITGB7 KAT8 MPLKIP PLAU POLR2M ZDHHC19

Column: mmc3.xlsx-WGCNA-SLC35E1
Genes (11): ARL10 CCNB2 FUS MRPL32 NFE2 PLAC9 PLSCR2 RHOD SELENOW SENP5 TBC1D10A

Column: mmc3.xlsx-WGCNA-NWD1
Genes (11): AGTR1 APH1B ARMC5 BLVRA GPR84 HMGXB4 MELTF MMRN2 PPP1CA RBM24 ZNF525

Column: mmc3.xlsx-WGCNA-RHPN2
Genes (11): CAP2 CPB1 GTSF1 PDLIM1 SNX1 SYNGR1 TENT4B TMEM134 UBE2D4 ZNF264 ZNF732

Column: mmc3.xlsx-WGCNA-ZNF792
Genes (11): CDK2AP2 ENTPD1 ID4 MOSPD2 NCKAP1L NUDT21 PCLAF SEC61G TM4SF18 ZNF141 ZNF805

Column: mmc3.xlsx-WGCNA-FFAR2
Genes (11): EGFR GPLD1 NKX2-3 NUDT8 PIF1 PIGG SETD6 TAB3 TESPA1 TM4SF1 ZNF460

Column: mmc3.xlsx-WGCNA-SIPA1L3
Genes (11): ARHGAP9 ERICH6 EXOC3L1 MED14 NDUFS8 NIPSNAP2 SCD SLC49A3 TIPIN TRIM38 ZNF550

Column: mmc3.xlsx-WGCNA-LYPD3
Genes (11): AGAP2 C11orf24 ELMO3 HFE KIF23 MINDY4B MRPS17 PCGF3 SFXN3 USP9X ZNF551

Column: mmc3.xlsx-WGCNA-BCAM
Genes (11): CPLX1 DEFB131B DUS2 HMGA2 LDB1 NKAPL PSPH RP2 SUCNR1 THSD4 ZNF776

Column: mmc3.xlsx-WGCNA-NECTIN2
Genes (11): CCT6A FANCI IDUA IFNG IP6K3 JADE3 MME NOLC1 PRMT7 RNF121 STK35

Column: mmc3.xlsx-WGCNA-ZNF296
Genes (11): CALHM2 CHCHD2 KIF16B LAMTOR1 LYZ PLCH1 SCUBE3 SNTB2 TICRR UBQLN2 UVSSA

Column: mmc3.xlsx-WGCNA-ZNF114
Genes (11): BLM CST3 FCSK GLIPR1 KCTD7 LEKR1 PI16 SH3BP2 SH3PXD2A STARD10 ZXDB

Column: mmc3.xlsx-WGCNA-KLK15
Genes (11): AUTS2 CFAP58 COG4 DAAM2 DUSP6 GRK4 MCTP2 PAAF1 PLAGL2 VEPH1 ZXDA

Column: mmc3.xlsx-WGCNA-KLK3
Genes (10): COMMD7 DHODH LRRC28 MSANTD1 NFYA PLXNC1 RBM20 SPIN4 STYXL1 UVRAG

Column: mmc3.xlsx-WGCNA-KLK2
Genes (11): CCNF DCLRE1A GVQW3 IKBIP KLHDC4 MLF1 NCOA6 RLIM SRF ZBTB49 ZP3

Column: mmc3.xlsx-WGCNA-KLK4
Genes (11): ALG8 ATP7A B3GALNT1 DRAM1 DTX2 LRRC66 MTCL2 POLR1C TDRD1 TEDC2 ZFPM1

Column: mmc3.xlsx-WGCNA-ZNF649
Genes (11): APOOL CMKLR1 GRK5 MANBAL MVD NTN3 SMCO4 SPTSSB SUPT3H TMEM60 USP46

Column: mmc3.xlsx-WGCNA-ZNF613
Genes (11): CCDC82 CHM FIP1L1 GALNS HTRA1 PKMYT1 RALGAPB RUNX2 SELPLG SI SRI

Column: mmc3.xlsx-WGCNA-ZNF350
Genes (11): ACSF3 ARHGAP42 BCHE BET1 CHD6 CHST15 CLIC5 EXOC1 FAM199X GLT1D1 PAQR4

Column: mmc3.xlsx-WGCNA-ZNF615
Genes (11): CEP126 CLDN9 CPNE7 EBF3 FLT3 GNRHR NCOA3 NXT2 RCAN2 SDHAF3 SERPINI1

Column: mmc3.xlsx-WGCNA-ZNF614
Genes (11): ALOX5AP AMMECR1 ARFGEF2 BRI3 CDK10 DYNC2H1 GOLIM4 KNDC1 PAQR8 RUFY3 TFAP4

Column: mmc3.xlsx-WGCNA-ZNF845
Genes (11): ACTRT3 ATM ATP9A CARHSP1 EPSTI1 HMGCLL1 IFITM1 SLC4A4 SMURF1 VPS9D1 ZBTB33

Column: mmc3.xlsx-WGCNA-ZNF761
Genes (11): BMP5 BUD31 CUL4B G3BP2 IFITM3 LRRIQ4 RMI2 RUBCNL TCF25 ZC3H12C ZNF70

Column: mmc3.xlsx-WGCNA-ZNF813
Genes (11): ARL11 COL21A1 DRC4 LITAF LRRC31 PPEF2 PRR14L TSPAN4 XIAP ZPR1 ZSCAN25

Column: mmc3.xlsx-WGCNA-PTPRH
Genes (11): BEND6 DLEU7 IGF2 NDUFA5 PLK1 RNF214 RPH3AL SDAD1 SLC7A14 STAG2 TNRC6B

Column: mmc3.xlsx-WGCNA-SLC52A3
Genes (11): ATP6V1F BAG2 CXCL11 EIF3CL EIF5A2 ENOX2 EP300 IFT46 KCTD12 RRM1 WDR81

Column: mmc3.xlsx-WGCNA-TGM3
Genes (11): ADGRB3 AHCYL2 CAMKK1 CDPF1 DPAGT1 GPR18 NLGN1 OR52N4 PHF6 SCARB2 TLCD3B

Column: mmc3.xlsx-WGCNA-CDC25B
Genes (11): BPGM CAVIN3 CBL CCNI COL9A1 GPR183 KCNMB2 MMGT1 VMO1 ZBED4 ZNF843

Column: mmc3.xlsx-WGCNA-SEC23B
Genes (11): FMR1 HNRNPDL KCNQ5 MFN1 OVCH2 SHCBP1 STMP1 STT3A TNFSF13B TXLNG ZNF232

Column: mmc3.xlsx-WGCNA-RALGAPA2
Genes (11): BACC1 CD109 DCPS INSC MRPS33 ORC6 RNASE6 TMEM150C USP13 ZFX ZFY

Column: mmc3.xlsx-WGCNA-BPIFB2
Genes (10): ACADVL BCOR COL12A1 FANCF HERC6 NETO2 RNASE1 SOX2 SSBP1 ST14

Column: mmc3.xlsx-WGCNA-VSTM2L
Genes (10): DDX3X DEPDC7 DVL2 ENTPD4 EPHB3 FILIP1 GINS3 LTBR RNASE2 STPG2

Column: mmc3.xlsx-WGCNA-SLC13A3
Genes (10): CES3 COPS7A DOCK5 FJX1 HTR1B KDM6A METAP1 SENP2 SLC7A7 WRAP53

Column: mmc3.xlsx-WGCNA-BCAS1
Genes (10): C11orf96 CEBPE CNTROB KIF13B LRRC36 ME1 MLF2 PPP3CA ST6GAL1 ZNF41

Column: mmc3.xlsx-WGCNA-TFAP2C
Genes (10): CARMIL2 CHST1 EIF4EBP1 GZMH MRAP2 PRAF2 PTMS RPL39L SLC39A8 ZNF287

Column: mmc3.xlsx-WGCNA-PMEPA1
Genes (10): DYNLRB2 GMNC GZMB LRP4 NPNT NT5E POLB SMC1A USP5 ZNF624

Column: mmc3.xlsx-WGCNA-HUNK
Genes (10): CNR1 DDB2 DRG2 GINS2 HUWE1 PAPSS1 PEX5 PYGL UTS2B VDAC3

Column: mmc3.xlsx-WGCNA-GGT1
Genes (10): ABHD12B BACH2 CCDC50 CDT1 MAP2K3 PHF8 PLEKHA5 SGMS2 SMIM19 VWCE

Column: mmc3.xlsx-WGCNA-NEFH
Genes (10): C2CD5 CYP2U1 EPHA7 FEN1 FGF12 GNG2 GNL3L HASPIN HGSNAT UNC119

Column: mmc3.xlsx-WGCNA-ELFN2
Genes (10): BEST1 FGFR1OP2 HES1 NEK8 PIMREG POPDC1 PTGDR RRH TAF1 UBE2V2

Column: mmc3.xlsx-WGCNA-NPTXR
Genes (10): ALOX15B ATRX CD24 CD248 DENND5B FAM43A GOSR1 LRIT3 MRPL15 SPTB

Column: mmc3.xlsx-WGCNA-CHADL
Genes (10): BEND3 BRWD3 DPF3 MUC20 RESF1 RHOT1 RIN1 RPS20 TIFA TMEM107

Column: mmc3.xlsx-WGCNA-ARFGAP3
Genes (10): AURKB BATF CHCHD7 FGD4 HDAC5 METTL24 NPAS4 RBM41 SLC51A ZGRF1

Column: mmc3.xlsx-WGCNA-UPK3A
Genes (10): ADPRM ANXA5 FLVCR2 GSTP1 PCYT1A RAB2A THOC2 TMUB2 TRAF3IP2 YAF2

Column: mmc3.xlsx-WGCNA-ADM2
Genes (10): ACBD4 CHD7 DSE FKBP11 GPR65 NUDT6 TM4SF19 TMEM220 TPCN2 ZNF280C

Column: mmc3.xlsx-WGCNA-ARSD
Genes (10): FAM162B GPR68 HCFC1 INTU LRRC75A MCRS1 PIGZ RRS1 SMIM38 TBKBP1

Column: mmc3.xlsx-WGCNA-SHROOM2
Genes (9): ALDH3A2 COPS5 CSRNP2 DHCR7 MFSD8 RFX6 RSAD1 TC2N ZNF595

Column: mmc3.xlsx-WGCNA-ARHGAP6
Genes (9): ABHD18 ATG101 FGFRL1 LACTB2 PDE2A SLC24A4 SLC35F1 SPAG5 SPATA20

Column: mmc3.xlsx-WGCNA-MAOA
Genes (9): BCL11B CDK5R1 KRT8 PLN RELT RNF212 RPL7 SETD7 VEZF1

Column: mmc3.xlsx-WGCNA-SLC9A7
Genes (9): ELOC KCNE3 KRT18 MAN1A1 MKS1 SPON2 TBC1D9 TMEM98 TNFAIP2

Column: mmc3.xlsx-WGCNA-ITIH6
Genes (9): BRCA1 FGFR3 GJA1 PLD4 REELD1 SERPINH1 SLC61A1 SMURF2 TMEM70

Column: mmc3.xlsx-WGCNA-GJB1
Genes (9): ASPNAT ATF7 CLVS2 FAM171A2 GAB2 GNA13 GPR132 MAB21L2 PEX2

Column: mmc3.xlsx-WGCNA-PABPC1L2B
Genes (9): FBXW7 KIF18B NAT9 POLN RASGRP1 RMDN1 RSPO3 SMUG1 TENM4

Column: mmc3.xlsx-WGCNA-PABPC1L2A
Genes (9): ARFIP1 CD63 DECR1 LAMA2 PIWIL4 PLCB2 RNF4 RPRML TSEN54

Column: mmc3.xlsx-WGCNA-NAP1L2
Genes (9): AKAP7 CBX1 GASK1B NDUFAF6 NOP14 PATL2 POU2AF3 PYM1 RECQL5

Column: mmc3.xlsx-WGCNA-MAGT1
Genes (9): CCN2 FNIP2 FXYD2 ISG20 MSX1 NABP2 SAP30BP TTLL6 UQCRB

Column: mmc3.xlsx-WGCNA-RPS6KA6
Genes (9): CPE DCTN2 HAPLN3 MOXD1 MTERF3 RASL11B SPOP TREH TRIM65

Column: mmc3.xlsx-WGCNA-ARMCX3
Genes (9): ABCG4 CLCN3 EME1 EYA4 FBF1 HBA2 LNX1 OS9 RIDA

Column: mmc3.xlsx-WGCNA-ARMCX5
Genes (9): CHIC2 COX6C FBXO8 HBA1 JMJD6 LRIG3 MCAM TCF21 TRIM25

Column: mmc3.xlsx-WGCNA-TBC1D8B
Genes (9): CEP44 HBQ1 PDE7B POLR2K SKA2 SLC26A11 TMEM165 USP15 USP2

Column: mmc3.xlsx-WGCNA-FRMPD3
Genes (9): ABCA3 ARL9 ENDOV MON2 OAF PHACTR2 PRR11 SPCS3 ZNF706

Column: mmc3.xlsx-WGCNA-NCBP2L
Genes (9): AGA BRIP1 CEP131 DCAF13 HELB HOPX HSPA8 MMP25 PLAGL1

Column: mmc3.xlsx-WGCNA-LAMP2
Genes (9): DCTD DYRK2 EIF3E EPM2A FSCN2 GRAMD1B IL32 KPNA2 SPINK2

Column: mmc3.xlsx-WGCNA-CCDC160
Genes (9): CCDC137 EMC2 ESAM LRP2BP MEFV SAXO6 SLC16A6 STAP1 UST

Column: mmc3.xlsx-WGCNA-TBL1Y
Genes (9): ASPSCR1 ENY2 JPT1 NLRC3 NUP43 POC1B ROBO3 TMPRSS11F UFSP2

Column: mmc3.xlsx-WGCNA-Unnamed_532
Genes (9): AHRR AKAP12 ATF7IP2 EBAG9 FGD6 LRRC45 NUP85 ROBO4 UGT2B4

Column: mmc3.xlsx-WGCNA-Unnamed_533
Genes (9): CIITA EIF3H ESR1 FEZ1 HSP90B1 ODAM RFNG SLC25A19 SLC9A3

Column: mmc3.xlsx-WGCNA-Unnamed_534
Genes (9): ALKBH2 AMTN CCDC57 GALR2 KCNJ1 MED30 SYNE1 TNFRSF17 ZDHHC11B

Column: mmc3.xlsx-WGCNA-Unnamed_535
Genes (9): ADAMTS3 CSNK1D MMAB MRPL13 OTOA PRPSAP1 SOD2 TMEM45B ZDHHC11

Column: mmc3.xlsx-WGCNA-Unnamed_536
Genes (9): COX18 DERL1 FKBP4 HEXD MAS1 MGAT5B MVK PRKCB TENT4A

Column: mmc3.xlsx-WGCNA-Unnamed_537
Genes (9): CYBC1 DAP GLTP IL21R NRIP2 RASSF6 SLC22A2 TK1 TYW2

Column: mmc3.xlsx-WGCNA-Unnamed_538
Genes (9): APOBR BIRC5 DNAAF5 GIT2 KCNA5 NARF OTULIN PF4V1 TATDN1

Column: mmc3.xlsx-WGCNA-Unnamed_539
Genes (9): AACS ACTB ANO2 CBX2 CD19 EPGN NDUFB9 OSBPL1A TTC23L

Column: mmc3.xlsx-WGCNA-Unnamed_540
Genes (9): CDKL2 NOC4L NPLOC4 NSMCE2 SMAD2 SPEF2 SPN VWF ZNF853

Column: mmc3.xlsx-WGCNA-Unnamed_541
Genes (9): C16orf54 CHRAC1 FOXK2 LIFR MYO5B NUP54 PHF14 TNFRSF1A ZNF891
